Paper: PMC9962725
Source: Rummagene, which extracts columns of genes from supplementary tables. Genes are given as human symbols even where the study used another organism, and not in the table's order.

Column: life-13-00264.nxml--Gene_Name
Caption: In the case of CRC, inadequate PTMs have been identified in the following proteins (**Table 3**)  Post-translational phosphorylation associated with CRCANP32ACOPS5EIF2S1EPHA1EPHB2ERBB2HSPB1JAK1MAPK1MAPK3MAPK14MAP2K1MST1RNF2
Genes (14): MAPK3, MAP2K1, COPS5, MAPK14, ERBB2, ANP32A, NF2, MAPK1, EIF2S1, EPHA1, JAK1, HSPB1, MST1R, EPHB2
